Paper: PMC9506472
Source: Rummagene, which extracts columns of genes from supplementary tables. Genes are given as human symbols even where the study used another organism, and not in the table's order.

Column: pharmaceutics-14-01896.nxml--Formulation
Caption: In this section, LSEPPs was evaluated in the emulsified status. **Table 2**  The size, PDI, zeta-potential, and dispersity grade of emulsified LSEPPsF1F2F3F4F5F6F7F8
Genes (6): ATP5PF, F2, F3, F5, F7, F8
